Paper: PMC3946570
Source: Rummagene, which extracts columns of genes from supplementary tables. Genes are given as human symbols even where the study used another organism, and not in the table's order.

Column: pone.0090980.s009.xlsx-Sheet1-Gene_symbols
Caption: **Table S6**  GWAS-hit genes in module #35. (XLSX)  Click here for additional data file
Genes (84): NOL4, SPHKAP, PANK3, GLT8D2, DACH1, ATF7IP2, CA10, RELN, PAK5, WDR86, SPATS2, MPPE1, CUX2, EPHA3, GNPTAB, VLDLR, GPR6, SMAP2, SLC30A9, PPFIA2, EGR3, TMEM158, NECTIN3, GRP, TNNI3K, SLITRK3, RFTN1, CARHSP1, RPGRIP1L, SYT4, SLC35B4, TMEM70, CALB1, CD82, SLITRK5, NEK2, KCNG3, CYP46A1, PTGER4, DUSP14, SOWAHA, NTNG1, GABBR2, BRINP3, ZNF436, BEAN1, ATOH7, CDH12, ADARB1, TMEM132D, KCNV1, FREM3, MYCBP2, FRMPD4, NRN1, ITPKA, OLFM1, MAEL, CLSTN2, ST6GALNAC5, GABRA4, SLC35F3, NWD2, LDB2, FSTL5, DACT1, GRM7, HDAC9, ADCYAP1, ABHD12B, UST, ST8SIA3, LNX1, PACSIN1, BDNF, EPHA5, LAMB1, LRRC8B, ZNF804A, TMEM200A, YPEL1, ARHGAP32, CDC7, GRM1
